Paper: PMC10174204
Gene lists read by software from the paper's tables and supplementary files (Rummagene). Names were converted to human gene symbols, whatever the organism studied; row order is not kept.

Column: fcad139.nxml--Gene
Caption: genetic, phenotypic and electrophysiological findings of cases additionally diagnosed by WGS are shown in **Table 1**  Genetic findings of the additionally diagnosed cases from WGSSPTLC1PMP2INF2KIF1ASORDABCD1GALCATP7BSACSSLC40A1NEFL
Genes (11): ATP7B INF2 ABCD1 SLC40A1 PMP2 KIF1A SPTLC1 SACS GALC NEFL SORD
